Source: Rummagene, which extracts columns of genes from supplementary tables. Genes are given as human symbols even where the study used another organism, and not in the table's order.

Genes (856): AARS1, ABAT, ABCF1, ABCF3, ACADVL, ACLY, ACOT7, ACSL3, ACTA1, ACTB, ACTBL2, ACTG1, ACTN1, ACTN4, ACTR2, ACTR3, ADGRV1, ADRM1, AGPS, AHCY, AHNAK, AHSA1, AIFM1, AIMP2, AKR1B1, ALB, ALDH18A1, ALDH1A3, ALDH3A2, ALDOA, ALDOC, ALYREF, ANKRD2, ANP32A, ANP32B, ANP32E, ANXA1, ANXA11, ANXA2, ANXA3, ANXA4, ANXA5, ANXA8L1, AP1B1, AP1G1, AP2A1, AP2B1, AP3D1, APCS, APEH, APEX1, API5, APMAP, APOA1, APOC3, APRT, ARCN1, ARF3, ARF4, ARHGAP1, ARHGDIA, ARL1, ARPC1B, ARPC2, ARPC3, ARPC4, ARPC5L, ASS1, ATIC, ATP1A1, ATP1B3, ATP2A2, ATP5F1A, ATP5F1B, ATP5F1C, ATP5F1D, ATP5MF, ATP5PO, ATP6V1A, BAIAP2, BANF1, BASP1, BCCIP, BTF3, BZW2, C1QBP, CA2, CAB39, CAB39L, CAD, CALM2, CALR, CAND1, CANX, CAP1, CAPN1, CAPN2, CAPRIN1, CAPZA1, CAPZA2, CAPZB, CAV1, CAVIN1, CBR1, CCAR2, CCT2, CCT3, CCT4, CCT5, CCT6A, CCT7, CCT8, CDC37, CDC42, CDK1, CEBPZ, CELSR1, CFL1, CGAS, CHMP4B, CHORDC1, CKAP5, CLDN6, CLIC1, CLNS1A, CLTC, CNDP2, CNOT1, CNOT11, CNOT12, CNOT2, CNOT3, CNOT7, CNTNAP4, COLGALT1, COPA, COPB1, COPB2, COPE, COPG1, COPS3, CORO1B, CORO1C, COTL1, CP, CPNE1, CPNE3, CPSF3, CRYZ, CS, CSDE1, CSE1L, CSTF3, CTNNA1, CTNNB1, CTNNBL1, CTNND1, CTPS1, CTSD, CTTN, CUL2, CYCS, CYFIP1, CYRIB, DARS1, DARS2, DBN1, DBNL, DBT, DCTN2, DDB1, DDOST, DDX1, DDX17, DDX21, DDX27, DDX39A, DDX3X, DDX47, DDX5, DEK, DENR, DFFA, DHCR7, DHX9, DIAPH1, DIS3, DLAT, DLD, DLST, DNAJA2, DNAJB1, DNM3, DNMT1, DPYSL2, DSP, DSTN, DUT, DYNC1H1, ECH1, EEF1A1, EEF1B2, EEF1D, EEF1G, EEF2, EFHD1, EFTUD2, EGFR, EIF2AK2, EIF2B1, EIF2S1, EIF2S3, EIF3A, EIF3B, EIF3CL, EIF3D, EIF3E, EIF3F, EIF3G, EIF3H, EIF3L, EIF3M, EIF4A1, EIF4A3, EIF4B, EIF4G1, EIF4H, EIF5, EIF5A, ELAC2, ELAVL1, EMD, ENO1, ENO3, EPCAM, EPRS1, EPS8L2, ERBIN, ERH, ERO1A, ERP29, ESD, ESRP1, ESYT1, ETF1, ETFA, EZR, FAF2, FARSA, FARSB, FASN, FASTKD4, FAU, FBL, FDPS, FH, FKBP1A, FKBP4, FKBP8, FLII, FLNA, FLNB, FSCN1, FTSJ3, FUBP1, FUBP3, FUS, G3BP1, G6PD, GANAB, GAPDH, GAPVD1, GARS1, GART, GCLC, GCN1, GDI2, GFPT1, GLO1, GLUD1, GMPS, GNA12, GNB4, GNL1, GNL3, GOLT1B, GOT1, GOT2, GPD2, GPI, GSN, GSPT1, GSR, GSTO1, GSTP1, GTF2I, H1-2, H1-5, H2AC1, H2AC20, H2AZ2, H2BC12, H2BC18, H3-3A, H4C1, HADHA, HARS1, HAT1, HDGF, HDLBP, HEATR1, HIP1R, HK1, HMGA1, HMGA2, HMGCS1, HMGN1, HMGN3, HNRNPA0, HNRNPA1, HNRNPA2B1, HNRNPA3, HNRNPAB, HNRNPC, HNRNPD, HNRNPF, HNRNPH1, HNRNPH3, HNRNPK, HNRNPM, HNRNPR, HNRNPU, HNRNPUL2, HPRT1, HRNR, HSD17B12, HSD17B4, HSP90AA1, HSP90AB1, HSP90B1, HSPA1A, HSPA4, HSPA5, HSPA8, HSPA9, HSPB1, HSPD1, HSPE1, HSPH1, HUWE1, HYOU1, IARS1, IARS2, IDH1, IGF2BP1, IGF2BP2, ILF2, ILF3, IMMT, IMPDH2, INF2, INTS11, IPO5, IPO7, IPO9, IQGAP1, ISYNA1, ITGB1, ITGB4, JPT2, JUP, KARS1, KHDRBS1, KHSRP, KIF5B, KPNA2, KPNA3, KPNB1, LAD1, LAMP1, LAMP2, LAMTOR3, LARP4B, LARS1, LCP1, LDHA, LDHB, LGALS1, LGALS3, LGALS3BP, LGMN, LIG3, LIMA1, LMNA, LMNB1, LMNB2, LONP1, LRPPRC, LRRC59, LRRFIP1, LRWD1, LTA4H, LYST, MACROH2A1, MAGEA4, MAP4, MAPRE1, MARCKS, MARS1, MAT2A, MATR3, MCM2, MCM3, MCM4, MCM5, MCM6, MCM7, MCTS1, MDC1, MDH1, MDH2, MIF, MOGS, MPDU1, MPRIP, MRPS2, MRPS34, MSH2, MSH6, MSN, MT-CO2, MTHFD1, MTHFD2, MVP, MYBBP1A, MYH10, MYH14, MYH9, MYL12B, MYL6, MYO1B, MYO1C, MYO1D, MYO3B, MYO6, MYOF, NAA16, NACA, NAP1L1, NAP1L4, NARS1, NASP, NCAPD2, NCDN, NCKAP1, NDUFA9, NDUFS1, NEB, NIBAN2, NME1, NOC2L, NOC3L, NOLC1, NOMO2, NONO, NOSIP, NPC2, NPEPPS, NPLOC4, NPM1, NPM3, NSDHL, NSFL1C, NSUN2, NUCLEOLIN, NUDT5, NUP155, NUP160, NXN, OAT, OCIAD1, OCIAD2, OGA, OGDH, OLA1, OPA1, OXSR1, P4HB, PA2G4, PABPC1, PABPC4, PABPN1, PAFAH1B2, PAFAH1B3, PAICS, PARP1, PAXBP1, PCBP1, PCBP2, PCNA, PDCD11, PDCD6IP, PDHA1, PDHB, PDIA3, PDIA4, PDIA6, PDLIM1, PDXK, PEBP1, PFAS, PFDN5, PFKP, PFN1, PGAM1, PGD, PGK1, PHB1, PHB2, PHGDH, PKM, PLEC, PLIN3, PLS1, PLS3, PNP, POTEE, PPA1, PPIA, PPIB, PPID, PPM1G, PPME1, PPP1CA, PPP2CB, PPP2R1A, PPP2R2D, PPP4R1, PRDX1, PRDX2, PRDX3, PRDX4, PRDX5, PRDX6, PRIM2, PRKCSH, PRKDC, PRMT1, PRPF19, PRPF8, PRPS2, PSAT1, PSMA2, PSMA4, PSMA5, PSMA6, PSMB2, PSMB3, PSMB4, PSMB6, PSMC1, PSMC2, PSMC3, PSMC4, PSMC5, PSMD11, PSMD12, PSMD13, PSMD2, PSMD3, PSMD5, PSMD6, PSMD8, PSME1, PSME2, PSME3, PSMG1, PTBP1, PTGES, PTGES3, PTMA, PTPA, PUF60, PYCR2, PYGL, QARS1, RAB10, RAB11A, RAB35, RAB5C, RAB7A, RAC3, RACK1, RAD23B, RAD50, RALA, RALYL, RAN, RANBP1, RARS1, RBBP4, RBBP7, RBM39, RBMX, RCC1, RCC2, RDX, RELL2, RFC1, RFC4, RFC5, RHOC, RNH1, RPA1, RPA2, RPL11, RPL12, RPL13, RPL13A, RPL18, RPL18A, RPL19, RPL23, RPL23A, RPL27, RPL3, RPL30, RPL31, RPL32, RPL35, RPL35A, RPL36, RPL4, RPL5, RPL6, RPL7, RPL7A, RPL8, RPL9, RPLP0, RPLP1, RPLP2, RPN1, RPN2, RPRD1B, RPS10, RPS11, RPS12, RPS13, RPS14, RPS15A, RPS16, RPS17, RPS18, RPS19, RPS2, RPS20, RPS23, RPS24, RPS25, RPS26, RPS28, RPS3, RPS3A, RPS4X, RPS5, RPS6, RPS7, RPS8, RPS9, RPSA, RRM1, RRP12, RSL1D1, RSU1, RTN4, RUVBL1, RUVBL2, S100A10, S100A11, SAMD9, SAR1A, SDCBP, SEC23A, SEC23B, SEC24C, SEPTIN2, SEPTIN8, SEPTIN9, SERBP1, SERPINB5, SERPINC1, SERPINF2, SERPINH1, SET, SF3A1, SF3A3, SF3B1, SF3B3, SFN, SFPQ, SFXN1, SGTA, SH3BGRL2, SHMT1, SHMT2, SLC16A3, SLC1A3, SLC1A5, SLC25A12, SLC25A3, SLC25A5, SLC2A1, SLC3A2, SLC7A5, SMARCA4, SMARCC2, SMC3, SND1, SNRNP200, SNRNP70, SNRPB, SNRPD2, SNRPD3, SNW1, SOD1, SORD, SPECC1, SPTAN1, SPTBN1, SRP14, SRRT, SRSF1, SRSF11, SRSF2, SRSF6, SRSF7, SSB, SSBP1, SSRP1, STAT1, STIP1, STMN1, STOML2, STRAP, STT3A, STXBP3, SUB1, SUPT16H, SURF4, SVIL, SYNCRIP, TACSTD2, TAGLN2, TALDO1, TARDBP, TARS1, TCOF1, TCP1, TFCP2, TFRC, TGM2, THOC2, THRAP3, TIPRL, TJP1, TJP2, TKT, TLN1, TMCO1, TMEM109, TMEM33, TMEM43, TMOD3, TMPO, TMSB10, TMSB4X, TNPO1, TOMM40, TOP1, TOP2A, TOP2B, TPD52, TPD52L2, TPI1, TPM1, TPM2, TPM3, TPM4, TPR, TPT1, TRA2B, TRAP1, TRIM16, TRIM21, TRIM28, TRIP12, TSSK4, TTC8, TTLL12, TUBA1C, TUBA4A, TUBB, TUBB2A, TUBB4A, TUFM, TXN, TXNDC5, TXNL1, TXNRD1, U2AF1L4, U2AF2, UBA1, UBA52, UBAP2L, UBE2L5, UBQLN1, UBXN1, UFD1, UGDH, UMPS, UQCRC1, UQCRC2, USP14, USP5, UTP14A, VAPA, VARS1, VAT1, VCL, VCP, VDAC1, VDAC2, VDAC3, VPS35, VTA1, WARS1, WBP11, XPNPEP3, XPO1, XPO5, XRCC1, XRCC5, XRCC6, XRN2, YARS1, YBX1, YBX3, YTHDC1, YWHAB, YWHAE, YWHAG, YWHAH, YWHAQ, YWHAZ, ZC3H15
Column: 41419_2022_5334_MOESM6_ESM.xlsx-Sheet1-Gene_names
Caption: found that TAB182 could interact with β-catenin in ESCC cells (Fig. 3C and Table **S3**)  Supplementary Table 3

Genes (964): ABCA1, ABCC2, ABR, ACBD4, ACCS, ACER2, ACP7, ACSL4, ACSL5, ACSS1, ACTG1, ACTN1, ADAM19, ADAMTS15, ADAMTS16, ADGRA2, ADGRE2, ADGRF4, ADORA2A, ADORA2B, ADPRHL1, ADRB2, ADSS1, ADTRP, AEN, AGBL2, AGO2, AHNAK, AHNAK2, AK9, AKAP12, ALDH3B1, ALG11, ALPP, AMIGO1, AMOTL1, ANK2, ANK3, ANKRD1, ANKRD31, ANO2, ANTXR2, APOL6, ARAP2, ARC, AREG, ARHGEF2, ARID3B, ARL14, ARL4C, ARL4D, ARSG, ASB9, ASMTL, ASPH, ATF3, ATF7IP2, ATG101, ATG16L1, ATP2B4, ATP6V0A1, AXIN1, B3GNT2, B3GNT5, BCAR1, BCAR3, BCHE, BCL10, BCL2L1, BCL3, BCL6, BCL9L, BDH1, BDKRB1, BDNF, BHLHE40, BHLHE41, BMF, BNC1, BOLA1, BORCS6, BRMS1L, BTBD19, BTG1, BTN3A1, C10orf95, C11orf71, C11orf91, C14orf93, C17orf58, C1orf116, C1orf52, C1orf53, C1orf56, C20orf96, C21orf58, C2CD4C, C3, C3orf52, C6orf141, C8orf58, CA13, CABLES2, CADM4, CALCRL, CAPRIN2, CARD14, CARF, CBARP, CBLC, CBX8, CBY1, CCDC106, CCDC121, CCDC122, CCDC71L, CCDC77, CCN1, CCN2, CCNG2, CD101, CD177, CD274, CD44, CD55, CD9, CDC42EP1, CDC42EP2, CDCP1, CDK15, CDK17, CDK7, CDKN1A, CDKN1B, CDKN2C, CDKN2D, CEBPB, CEMIP, CEMIP2, CEP126, CEP170B, CEP68, CFAP47, CFH, CFP, CHAC1, CHPF2, CHRNB1, CHST11, CHST14, CHST3, CHSY1, CIMIP2C, CISH, CITED1, CITED2, CLCF1, CLDN4, CLDN7, CLDND1, CLIP2, CMTR2, CNN2, CNTNAP3, COL13A1, COL17A1, COL1A1, COPZ2, CORO1A, CORO6, CRABP2, CRPPA, CSF2, CSF3, CSRNP1, CST6, CTRL, CTTNBP2NL, CXCL2, CXCL8, CYP26B1, CYP4F11, CYP4F3, CYSRT1, CYTH4, DAPK2, DAPK3, DBN1, DCBLD2, DDR2, DDX24, DDX60, DENND2C, DEPDC4, DET1, DGKD, DHRS2, DKK1, DLC1, DLG2, DLGAP4, DNAH3, DNAJA3, DNAJB1, DNAJC3, DNMBP, DOCK3, DUSP1, DUSP10, DUSP4, DUSP5, DUSP6, DUSP7, DYNLT2B, ECM1, EDN1, EEIG2, EFNA1, EFNA4, EFNB2, EGR1, EGR2, EGR3, EGR4, EHD1, EHF, EHHADH, EID2, EID2B, EID3, EIF1AD, ELK3, ELL, ELL2, EML5, EMP1, ENC1, ENTPD2, ENTPD7, EPHA1, EPHA2, EPHB3, EPM2A, EPN3, EPOR, EPPK1, ERCC1, ERICH2, ERN1, ERP27, ERRFI1, ETS1, ETV3, EXOSC6, EZR, F2RL2, F3, FAM110C, FAM120C, FAM167B, FAM20B, FAM227B, FAM229B, FAM50B, FAM76A, FAS, FAT3, FBLIM1, FBXO16, FERMT2, FGD3, FGFBP1, FHL2, FHL3, FLG, FLNA, FLNB, FOS, FOSB, FOSL1, FOSL2, FOXA1, FOXD1, FOXO6, FRAT1, FRMD4A, FRMD6, FRMD8, FRS3, FSCN2, FST, FURIN, FYB1, G3BP2, GATAD2B, GCA, GDF15, GEM, GFOD1, GJA1, GJB2, GJB3, GJB4, GJB5, GJC1, GKAP1, GLCCI1, GLIPR1, GNA15, GNRH2, GPAT3, GPR3, GPRC5A, GRB7, GRHL1, GSAP, GSTA4, GTF2IRD2B, H2AJ, H3C2, H3C4, H3C6, H3C8, H4C5, HAPSTR1, HAS3, HBEGF, HCAR2, HCAR3, HDAC9, HELZ2, HEXIM2, HIC1, HK2, HKDC1, HMGA1, HMGA2, HMGB2, HMOX1, HOMEZ, HOXA5, HOXA6, HOXA7, HPCAL1, HRH1, HRK, HS3ST1, HSPA6, HSPH1, ID1, IER2, IER5, IER5L, IFFO2, IFNE, IFNGR2, IFT38, IGFBP3, IGSF8, IKZF2, IL11, IL12A, IL13RA1, IL1A, IL1B, IL1R2, IL24, IL27RA, IL31RA, IL33R, IL4R, IL6R, ING4, INHA, INHBA, INPP1, INPP5J, INSIG1, INTS3, IRAK1BP1, IRF2, IRF2BP2, IRF2BPL, IRX4, ISG15, ITGA2, ITGA3, ITGA5, ITGA6, ITGB1, ITGB4, ITPKC, ITPRIP, ITPRIPL2, JADE1, JAG1, JARID2, JDP2, JUN, JUNB, KANK1, KAT14, KBTBD3, KBTBD8, KCNH3, KCNK5, KCNN4, KDM5B, KDM6A, KDM6B, KDM7A, KIAA0319, KIF17, KIT, KLF10, KLF16, KLF2, KLF4, KLF6, KLF7, KLHDC7A, KLHDC8B, KLHL21, KLK6, KLRG1, KRABD2, KRCC1, KRT14, KRT16, KRT17, KRT18, KRT8, KRT81, KRTAP2-3, LAMA2, LAMA3, LAMB3, LAMC2, LAT2, LCA5, LCN2, LDLR, LHFPL2, LHX1, LHX4, LIAS, LIAT1, LIF, LIMA1, LIPT2, LNP1, LOC102724428, LOC107984449, LOC107987020, LOC391322, LRATD2, LRP10, LRRC39, LRRC45, LRRC8A, LRRC8B, LRRC8C, LRRC8E, LRRIQ3, LSR, LY6K, LYPD1, LYPD5, MAFF, MAFK, MAGEB2, MALL, MAML2, MAP2, MAP2K3, MAP2K6, MAP3K8, MAP3K9, MARF1, MARS2, MAST4, MAT2A, MATN2, MB21D2, MBLAC2, MCL1, MDFI, MEF2D, MEGF6, METRNL, MEX3A, MEX3C, MFNG, MFSD12, MFSD2A, MGAT5, MICAL2, MIDN, MIEF2, MLXIPL, MMP1, MMP10, MMP14, MMP24, MMP3, MOB3C, MOSMO, MPP2, MROH6, MSANTD2, MSRB2, MT1E, MT1F, MT1X, MT2A, MTHFR, MTMR11, MXD1, MXD3, MYADM, MYB, MYC, MYEOV, MYH14, MYH9, MYL5, MYO1E, N4BP3, NAB1, NAB2, NABP1, NAPSA, NAV3, NCAN, NCEH1, NCR3LG1, NDEL1, NDRG1, NECTIN2, NEDD4L, NEIL1, NEMP2, NET1, NEURL1B, NFATC2, NGF, NGFR, NIPAL1, NMI, NMNAT2, NOCT, NOG, NOL4L, NOXA1, NPC1, NPDC1, NR1D1, NR4A1, NR4A2, NR4A3, NR5A2, NRARP, NRG1, NRIP1, NT5DC3, NT5M, NTF4, NUAK1, NUDT6, OASL, OCLN, OLFM2, OLR1, ORAI3, OSBP2, OSBPL7, OSGEPL1, OSR2, OTUD1, OTUD4, OVOL1, P2RX6, PAN2, PANK1, PARD3B, PARD6B, PCDH10, PCDH7, PDGFA, PDGFB, PDLIM2, PDLIM5, PDLIM7, PEAR1, PER1, PER2, PFKFB3, PFN2, PGM2L1, PHC2, PHETA1, PHF12, PHLDA1, PHLDA2, PHLDB2, PHOSPHO2, PHYH, PIDD1, PIF1, PIGZ, PIK3C2B, PIM1, PKD1L2, PKN1, PLAC1, PLAC8, PLAT, PLAU, PLAUR, PLCB4, PLCXD2, PLEC, PLEKHG2, PLEKHG3, PLEKHG4B, PLEKHG5, PLK3, PLXNA2, PMAIP1, PMEPA1, PNRC1, POLI, PORCN, PPM1K, PPME1, PPP1R13B, PPP1R15A, PPP1R3B, PPP1R3E, PRICKLE1, PRKCD, PRKCQ, PRNP, PROB1, PROSER2, PRSS22, PSEN1, PTAFR, PTGER4, PTGS2, PTHLH, PTK2B, PTPN12, PTPRE, PTPRK, PVR, PXMP4, PXYLP1, PYROXD2, RAB26, RAET1E, RAP2B, RAPGEF3, RARA, RASA2, RASSF8, RBBP8NL, RBKS, RBM20, RBM43, RBMS3, REEP2, RELL1, RELT, RESF1, RGMB, RGS20, RGS4, RGS7, RGS9BP, RHBDL1, RHOB, RIGI, RILPL2, RNASE7, RNASEL, RND1, RND3, RNF19A, RPP25L, RRN3, RUBCNL, RUSC2, S100A14, S100A16, S100A2, S100A3, SAA1, SACK1A, SACK1G, SAMD11, SAMD9, SAT1, SCARF2, SCML1, SDC1, SDC4, SDE2, SDSL, SEC14L2, SELPLG, SEMA3A, SEMA3B, SEMA7A, SENP8, SERINC5, SERPINB13, SERPINB2, SERPINB5, SERPINB8, SERPINE1, SERPINE2, SERPINF1, SERTAD1, SERTAD2, SERTAD3, SESN1, SETX, SFN, SGK1, SGMS2, SH2B3, SH2D3A, SH2D5, SH3PXD2A, SH3TC1, SHC1, SHFL, SHROOM2, SIRPA, SKIDA1, SLC15A2, SLC16A1, SLC16A14, SLC16A3, SLC20A1, SLC20A2, SLC22A15, SLC25A27, SLC25A37, SLC25A42, SLC2A1, SLC2A3, SLC30A1, SLC34A3, SLC35E4, SLC38A2, SLC4A7, SLC52A2, SLC9A1, SLCO4A1, SLITRK6, SMAD3, SMAD6, SMAD7, SMAGP, SMURF1, SNAI2, SNX18, SOCS1, SOCS3, SOD2, SOWAHC, SOWAHD, SOX13, SOX2, SOX7, SOX9, SPATA7, SPATC1L, SPHK1, SPI1, SPMIP4, SPOCD1, SPOCK2, SPRED1, SPRED3, SPRY2, SPRY4, SRF, SRPX2, SSC4D, ST14, STARD13, STEAP1, STK17A, STON1, STOX2, STX19, STX1A, STXBP6, SUSD2, SVEP1, SWT1, SYNDIG1L, SYNE1, SYNJ2, SYTL1, TAGLN, TAMM41, TAPBPL, TBC1D10A, TBC1D2, TCEANC, TCEANC2, TCF7, TCF7L1, TCP11L2, TENM2, TENT5B, TET1, TFAP2C, TGFA, TGFB2, TGFBI, TGM2, THAP8, THAP9, THBD, THBS1, THNSL1, THSD1, THYN1, TICAM1, TIMP1, TIMP3, TINAGL1, TIPARP, TJP1, TLE3, TLNRD1, TLR3, TM4SF1, TM4SF19, TMBIM1, TMC6, TMC8, TMCC3, TMEM143, TMEM154, TMEM170B, TMEM171, TMEM187, TMEM201, TMEM217, TMEM253, TMEM40, TMEM41B, TMEM50B, TMEM64, TMOD2, TNC, TNFAIP3, TNFRSF10A, TNFRSF10B, TNFRSF10D, TNFRSF12A, TNFRSF1A, TNFSF13, TNFSF4, TNNI2, TNS3, TNS4, TP53BP2, TP63, TP73, TPM4, TRIB1, TRIM45, TRIM52, TRIML2, TRIQK, TRPV3, TRPV6, TSC22D1, TSPAN5, TSTD3P, TTC22, TUBB2A, TUFT1, TXNRD1, TXNRD3, UAP1, UAP1L1, UBALD1, UGDH, ULBP3, UNKL, USP13, USP36, USP53, VAMP1, VASH1, VASP, VAV3, VCL, VEGFA, VEPH1, VGF, VLDLR, VPS37B, VXN, WNT5B, WNT9A, WWTR1, ZBED8, ZBTB14, ZC3H12A, ZC3H12C, ZC3H6, ZEB1, ZFP36, ZFP36L1, ZFP36L2, ZFP62, ZFP90, ZFYVE27, ZKSCAN3, ZMYM3, ZNF10, ZNF114, ZNF181, ZNF184, ZNF19, ZNF233, ZNF248, ZNF25, ZNF275, ZNF282, ZNF34, ZNF362, ZNF404, ZNF44, ZNF442, ZNF480, ZNF488, ZNF490, ZNF517, ZNF554, ZNF563, ZNF576, ZNF599, ZNF605, ZNF627, ZNF697, ZNF704, ZNF750, ZNF821, ZSCAN12, ZSCAN23, ZSCAN31, ZSWIM3, ZSWIM6, ZYX
Column: 41419_2022_5334_MOESM5_ESM.xlsx-Sheet1-AccID
Caption: genes were found to be downregulated and 509 genes upregulated (Fig. 3A and Table **S2**)  Supplementary Table 2

Paper: PMC9606255
